Paper: PMC12564068
Gene lists read by software from the paper's tables and supplementary files (Rummagene). Names were converted to human gene symbols, whatever the organism studied; row order is not kept.

Column: ijms-26-10057.nxml-Table_1-Gene
Genes (5): COL9A1, COL9A2, COL9A3, COMP, MATN3
